Gene lists read by software from the paper's tables and supplementary files (Rummagene). Names were converted to human gene symbols, whatever the organism studied; row order is not kept.

Genes (11): TPM1, PRKAG2, TNNC1, MYBPC3, MYL2, MYH7, ACTC1, TNNI3, TNNT2, MYH6, MYL3
Column: cmc-suppl.1-2014-053.nxml--SYMBOL
Caption: mutation in 1 of 13 or more genes encoding protein components of the sarcomere (**Table 1**)  Genes responsible for HCM, and their symbols, loci, and estimated frequencyMYH7MYBPC3TNNT2TPM1TNNI3MYL3MYL2ACTCTNNC1MYH6PRKAG2

Paper: PMC4309724
